Gene lists read by software from the paper's tables and supplementary files (Rummagene). Names were converted to human gene symbols, whatever the organism studied; row order is not kept.

Genes (58): S100A7 JUP DSG1 SSR4 DCD SGCB NEU1 HSP90B1 LRPAP1 CRELD2 SDF2L1 ATP6AP1 H1-2 SEL1L RANGAP1 PBXIP1 SLC27A2 CHRNA5 VIM UTP14A HSPA5 EXT2 S100A9 HYOU1 NFE2L1 OS9 UTS2 RIOK3 SFPQ SERPINB12 ITGAV UBE2J1 COCH ZFAND5 SPCS3 PCDH7 DSG2 ATRAID MANF LRIG2 CERCAM POLDIP3 FLG2 PDIA4 FBN2 ALDH18A1 GTF2I AATF CALML5 TXNDC15 EDEM3 LAMC1 DDX27 PIP NUP153 RPS27L NSA2 DSP
Column: 13578_2018_245_MOESM1_ESM.xlsx-Sheet1-Gene
Caption: To identify endogenous substrates of Hrd**1**  Additional file 1: Table S1. Additional table

Paper: PMC6103995
